Paper: PMC3475082
Gene lists read by software from the paper's tables and supplementary files (Rummagene). Names were converted to human gene symbols, whatever the organism studied; row order is not kept.

Column: 1471-2164-13-520-S3.xls-Genes_Upregulated-Gene
Caption: unique genes were identified that exhibited a significant regulation in response to infection. While, 1**3**  Additional file 3 List of genes exhibiting significant transcriptional regulation in the lungs of M. tuberculosis infected guinea pigs compared to uninfected guinea pigs. The excel data sheets depict list of up and down regulated unique genes, for which, all the probes exhibited consist expression pattern. The expression values from multiple probes were averaged for a gene  Click here for file
Genes (804): A4GALT, AATF, ABCA1, ABCA7, ABCF2, ABHD16A, ABHD2, ABHD8, ACAD10, ACKR5, ACO2, ACOT9, ACP6, ACSL5, ACTA2, ACTN4, ACTR10, ACTR1A, ACTR3, ACVRL1, ADCY4, ADH1A, ADH5, ADSS2, AIF1, AK2, AKR1A1, ALDH1A2, ALDOA, ANKRD17, ANO10, ANP32E, ANXA1, ANXA3, ANXA7, AP2A1, AP2S1, APBA3, APLP2, APOD, APOE, AQP1, AQP3, ARAF, ARF1, ARF3, ARF5, ARHGAP32, ARHGEF10L, ARHGEF7, ARMC5, ATG101, ATN1, ATP1A4, ATP1B3, ATP2A1, ATP5F1A, ATP5F1C, ATP5MK, ATP5PF, ATP6V0E1, ATP6V1B2, ATP6V1D, ATP6V1E1, ATPAF2, ATRN, AZIN1, B3GAT3, BAD, BAIAP2, BANF1, BAX, BAZ1A, BCR, BDH1, BEST2, BICRA, BLOC1S1, BLVRB, BMP4, BMP8A, BMX, BOP1, BRCC3, BSG, C18orf32, C1S, C1orf122, C3, C4A, C5AR2, C5orf24, C9orf78, CA2, CACNA1E, CADM2, CALCOCO1, CAPG, CAPN1, CAPN2, CAPNS1, CAPNS2, CASP6, CBLL1, CCAR2, CCDC102A, CCDC22, CCDC9, CCL27, CCNT1, CD164, CD37, CD74, CD81, CDC37, CDK11A, CDK2AP2, CDK8, CDKN1B, CDKN2A, CDKN2B, CDV3, CEBPB, CELF2, CEP76, CEPT1, CFAP418, CFAP65, CFL1, CHAC2, CHI3L1, CHLSN, CHMP4A, CHPF, CHRNG, CKAP2, CKMT1A, CLDN14, CLDN18, CLIC3, CLTA, CLTC, CLU, CNBP, CNPY3, COA8, COASY, COG7, COL14A1, COPG1, COPS3, COX5A, COX6A2, COX7A2L, CPN2, CPNE1, CPNE2, CPNE8, CPT2, CR2, CRIPT, CRTC1, CSNK2A2, CTNNBL1, CTSA, CTSB, CTSD, CUL3, CXCL8, CYBB, CYGB, CYP26B1, CYP27A1, CYRIB, CYSTM1, DAPK3, DCTN6, DDHD1, DDX50, DDX6, DECR1, DGKA, DHRS4, DKC1, DLX2, DNAJA1, DNAJB4, DNAJB6, DNAJB9, DNPEP, DNTTIP1, DOC2B, DPP7, DPYD, DTL, DYNLL1, ECH1, EDF1, EEF1A1, EIF1AX, EIF2B5, EIF2S1, EIF3E, EIF3F, EIF3L, EIF4E, EIF5, ENO3, ENSA, EPB41, EPB41L2, EPC1, EPDR1, ERLIN2, ERP29, ETV6, EXOSC7, EZR, FAF1, FAF2, FAM193A, FAM32A, FAM50A, FARSB, FASN, FBLN1, FBXO32, FCER1G, FCHSD2, FDX1, FEM1B, FERMT3, FGF17, FH, FHIP2B, FLII, FN1, FOXD3, FOXF2, FOXO3, FRY, FSD1, FTHL17, FUCA2, FUT7, FXN, GADD45GIP1, GALNS, GALNT12, GALNT18, GALNT2, GAPDH, GATA3, GATD1, GBGT1, GCHFR, GCLC, GFRA2, GGT1, GIPC1, GJA3, GLRX3, GLUL, GMIP, GNAI2, GNAQ, GNS, GP9, GPATCH4, GPC3, GPI, GPM6A, GPR142, GPS1, GRAMD1B, GRAP2, GRID2, GRN, GSTP1, GTPBP6, H2BC14, H2BC17, H2BC9, H3C3, H3C7, H4C15, H4C8, HADHA, HBA1, HBA2, HBP1, HBZ, HCN2, HDAC4, HECTD3, HELQ, HERPUD1, HEXD, HFE, HIF1A, HLA-A, HLA-B, HLA-DPA1, HLA-DQB1, HLA-DRB1, HMGN2, HNRNPC, HNRNPL, HNRNPLL, HOPX, HOXB8, HPN, HPRT1, HSD11B2, HSD17B10, HTR3A, HTT, ICA1, IDH1, IFI6, IFITM3, IFRD1, IFT52, IGF2R, IGFBP6, IGFBP7, IGL, IGSF6, IGSF8, IL23A, ILF3, ILRUN, INTS10, IPO5, IRF7, ISG20L2, ITM2B, IVD, JADE2, JAK1, JOSD1, KARS1, KCMF1, KCNA3, KCNIP3, KCNK9, KDELR2, KDM4B, KEAP1, KIF3B, KIFC1, KIRREL3, KLF13, KLHDC2, KLHDC7A, KLHL15, KLHL34, KLK1, KMT2C, KMT5A, KPNA4, KRT19, KRT7, KRTAP10-7, KRTAP12-4, KRTAP2-4, LACTB, LAMA4, LAMTOR1, LARP7, LAT, LCE5A, LCOR, LDHA, LHPP, LHX3, LILRB3, LIMA1, LIMK2, LMAN1, LMBRD2, LMO2, LMO7, LNPEP, LPIN3, LRP3, LSM7, LSP1, LTBP1, LUC7L2, LZIC, MAD2L2, MAEA, MAGI1, MAN2B1, MAP1LC3A, MAPK7, MAPK8IP3, MAPKAPK2, MAPKAPK5, MAPRE3, MARK4, MBD3, MDH2, MED24, MEDAG, METTL3, MIF, MOCOS, MPHOSPH10, MR1, MRPL48, MRPS16, MRPS34, MSL2, MT1A, MT1B, MT1F, MT1G, MT1H, MT1X, MT2A, MTERF3, MTFR1L, MTHFS, MTPN, MUC1, MUC4, MYCBP2, NAA10, NAP1L1, NAPA, NARS1, NASP, NAV1, NCALD, NCF1, NDOR1, NDRG1, NDRG3, NDUFA11, NDUFA3, NDUFAB1, NDUFB2, NDUFB4, NDUFS3, NDUFS6, NDUFS8, NDUFV2, NDUFV3, NECAP2, NFIX, NGDN, NOP10, NOSIP, NOXO1, NPM1, NPR2, NPRL2, NRBP1, NRL, NT5C2, NTN3, NUDT21, NUS1, OCEL1, OGT, OLFM1, OPLAH, OPN3, OR10H2, OR1B1, OR5H1, ORAI3, ORC6, OSBPL7, OTULIN, OXLD1, PAF1, PAIP2, PAK2, PAPOLA, PAQR7, PARK7, PBRM1, PC, PCDHGC3, PCGF5, PCMTD1, PCSK1N, PDCD5, PDCD6IP, PEPD, PEX11G, PFDN1, PGAM1, PGK2, PGS1, PHF23, PIEZO1, PIGX, PIK3IP1, PIM3, PLD3, PLIN2, PLOD3, PLS3, PMM1, PNMA3, POLR2E, PPA1, PPAN, PPIA, PPM1M, PPP1CB, PPP1R11, PPP1R7, PPP1R9A, PPP2CA, PPP2R1A, PPP2R3B, PPT1, PRCC, PRDX2, PREP, PRG3, PRG4, PRICKLE4, PRNP, PRPS2, PRR5, PSEN1, PSMB3, PSMD2, PSMF1, PTGR2, PTPN11, PTPN6, PTPRS, PURA, QTRT1, RAB11B, RAB4A, RAB5C, RABAC1, RABEP1, RAC1, RAD23A, RAP1B, RASSF7, RAVER1, RB1, RBM10, RBM6, RCAN1, REPIN1, RER1, RGMA, RGMB, RHOA, RHOG, RHOQ, RMC1, RND1, RNF138, RNF222, RNMT, RNPS1, RPL12, RPL13, RPL15, RPL21, RPL23, RPL23A, RPL3, RPL35, RPL37A, RPL4, RPL7, RPL9, RPLP0, RPN2, RPS10, RPS13, RPS15, RPS15A, RPS16, RPS18, RPS25, RPS26, RPS4Y1, RPS5, RPS9, RRAD, RRAGA, RRAS, RSU1, RTCB, RTL8C, RTN3, RYBP, S100A10, SAA4, SAFB, SAMD4A, SAR1B, SASH3, SBF1, SBF2, SCARF2, SCLY, SCN2B, SCO2, SCYL1, SDAD1, SDHAF4, SDHB, SDHD, SEC61A1, SELENOP, SEMA4G, SEMA6B, SEPTIN5, SERPINB1, SERPING1, SERTAD1, SETD1A, SF3B6, SFT2D1, SFTPB, SFTPD, SGK1, SH2B2, SH2D5, SH3RF1, SHISA5, SHOC2, SHOX, SKIC2, SLAMF1, SLC11A1, SLC11A2, SLC16A11, SLC16A8, SLC1A3, SLC25A28, SLC25A29, SLC25A3, SLC25A6, SLC44A1, SLC4A3, SMARCB1, SMPD1, SMTN, SMU1, SMURF2, SNCG, SNRPD2, SNRPG, SNU13, SOCS1, SOD1, SOX3, SOX8, SPARCL1, SPIN1, SPMAP2, SPOP, SPOPL, SPSB1, SRA1, SREK1IP1, SRF, SRI, SRP72, SRPRA, SRRM1, SRRT, SRSF11, STARD3NL, STAU1, STK11, STK4, STRIP1, STRN4, STT3B, SUZ12, SYNGR1, TAAR5, TADA3, TAF3, TALDO1, TARBP2, TBC1D17, TBC1D2, TBCB, TBPL1, TBXAS1, TECPR2, TECR, TERF2, TERF2IP, TEX10, TF, TFPI2, TGFB1, TH, THOC5, TIMM8B, TIMP2, TINAGL1, TIPE2, TKT, TLK1, TLN1, TMBIM6, TMC4, TMED1, TMEM115, TMEM120A, TMEM145, TMEM160, TMEM229A, TMEM59, TMEM65, TMLHE, TMSB4X, TNS2, TOB2, TPI1, TPM2, TRAF7, TRAPPC6A, TRIM33, TRIR, TSC22D1, TSC22D3, TSKS, TSNARE1, TSNAX, TSPAN10, TSPAN7, TSR1, TUBB2B, TUBB6, TUBG2, TXLNG, TXN, TXNRD2, U2AF2, UBA2, UBE2D2, UBE2V1, UBE4B, UBL5, UBQLN1, UBR3, UBXN11, UCP2, UFC1, UGP2, UNC93B1, UQCC1, UQCC2, UQCRC1, UROD, USP37, USP4, UTF1, VAMP8, VAV3, VCP, VDAC1, VIM, VSTM2B, WDFY2, WDR46, WIPI2, WRNIP1, XDH, XPNPEP1, XPR1, XRCC1, XRCC6, YARS1, YBX1, YTHDF2, YY1, ZBTB16, ZBTB33, ZBTB7A, ZCCHC17, ZFHX3, ZFP36L1, ZFYVE1, ZKSCAN1, ZNF217, ZNF281, ZNF296, ZNF32, ZNF580, ZNF644, ZP4, ZYX

Column: 1471-2164-13-520-S3.xls-Genes_Upregulated-Homolog_Gene_symbol
Genes (799): A4GALT, AATF, ABCA1, ABCA7, ABCF2, ABHD16A, ABHD2, ABHD8, ACAD10, ACKR5, ACO2, ACOT9, ACP6, ACSL5, ACTG1, ACTN4, ACTR10, ACTR1A, ACTR3, ACVRL1, ADCY4, ADH1A, ADH5, ADSS2, AK2, AKR1A1, ALDH1A2, ANKRD17, ANO10, ANP32E, ANXA1, ANXA3, ANXA7, AP2A1, AP2S1, APLP2, APOE, AQP1, AQP3, ARAF, ARAP1, ARF1, ARF3, ARF5, ARHGAP32, ARHGEF10L, ARHGEF7, ARMC5, ATG101, ATN1, ATP1A4, ATP1B3, ATP2A1, ATP5F1A, ATP5F1C, ATP5MK, ATP5PF, ATP6V0E1, ATP6V1B2, ATP6V1D, ATP6V1E1, ATPAF2, ATRN, AZIN1, B3GAT3, BAIAP2, BANF1, BAX, BAZ1A, BCL2L1, BCR, BDH1, BEST2, BICRA, BLOC1S1, BLVRB, BMP4, BMP8A, BMX, BOP1, BRCC3, BSG, C18orf32, C1S, C1orf122, C3, C4A, C5AR2, C5orf24, C9orf78, CA2, CACNA1E, CADM2, CALCOCO1, CAPG, CAPN1, CAPN2, CAPNS1, CAPNS2, CASP6, CBLL1, CCAR2, CCDC102A, CCDC22, CCDC9, CCL27, CCNT1, CD164, CD37, CD74, CD81, CDC37, CDK11A, CDK2AP2, CDK8, CDKN1B, CDKN2A, CDKN2B, CDV3, CEBPB, CELF2, CEP76, CEPT1, CFAP418, CFAP65, CHAC2, CHI3L1, CHLSN, CHMP4A, CHPF, CHRNG, CKAP2, CKMT1A, CLDN14, CLDN18, CLIC3, CLTA, CLTC, CLU, CNBP, CNPY3, COA8, COASY, COL12A1, COL14A1, COPG1, COPS3, COX5A, COX6A2, COX7A2L, CPN2, CPNE1, CPNE2, CPNE8, CPT2, CR2, CRIPT, CRTC1, CSNK2A2, CTNNBL1, CTSA, CTSZ, CUL3, CXCL8, CYGB, CYP26B1, CYP27A1, CYRIB, CYSTM1, DAPK3, DCTN6, DDHD1, DDX50, DDX6, DECR1, DGKA, DHRS4, DKC1, DLX2, DNAJA1, DNAJB4, DNAJB6, DNAJB9, DNPEP, DNTTIP1, DOC2B, DPP7, DPYD, DTL, DYNLL1, ECH1, EDF1, EEF1A1, EIF1AX, EIF2B5, EIF2S1, EIF3E, EIF3F, EIF3L, EIF4E, EIF4G1, EIF5, ENO3, ENSA, EPB41, EPB41L2, EPC1, EPDR1, ERBB2, ERLIN2, ERP29, ETFB, EXOSC7, EZR, FAF1, FAM193A, FAM32A, FAM50A, FARSB, FASN, FBLN1, FBXO32, FCER1G, FCHSD2, FDX1, FEM1B, FERMT3, FGF17, FH, FHIP2B, FIS1, FKBP1A, FLII, FN1, FOXD3, FOXF2, FOXO3, FRY, FSD1, FTHL17, FUCA2, FUT7, FXN, GADD45GIP1, GALNS, GALNT12, GALNT18, GALNT2, GATA3, GATD1, GBGT1, GCHFR, GCLC, GFRA2, GGT1, GIPC1, GJA3, GLRX3, GLUL, GMIP, GNAQ, GNS, GP9, GPC3, GPI, GPM6A, GPR142, GPS1, GPX4, GRAMD1B, GRAP2, GRID2, GRN, GSTP1, GTPBP6, H2BC14, H2BC17, H2BC9, H3C7, H4C15, HADHA, HBA1, HBA2, HBP1, HBZ, HCN2, HDAC4, HECTD3, HELQ, HERPUD1, HEXD, HFE, HIF1A, HLA-A, HLA-B, HLA-DPA1, HLA-DQB1, HLA-DRB1, HMGN2, HNRNPC, HNRNPL, HNRNPLL, HOPX, HOXB8, HPN, HPRT1, HSD11B2, HSD17B10, HSP90AA1, HSPB1, HTR3A, HTT, ICA1, IDH1, IFI6, IFITM3, IFRD1, IFT52, IGF2R, IGFBP6, IGFBP7, IGL, IGSF6, IGSF8, IL23A, ILF3, ILRUN, INTS10, IPO5, IRF7, ISG20L2, JADE2, JAK1, JOSD1, KCMF1, KCNA3, KCNIP3, KCNK9, KDELR2, KDM4B, KEAP1, KIF3B, KIFC1, KIRREL3, KLHDC2, KLHDC7A, KLHL15, KLHL34, KLK1, KMT2C, KMT5A, KPNA4, KRT19, KRT7, KRT8, KRTAP10-7, KRTAP12-4, KRTAP2-4, LACTB, LAMA4, LAMTOR1, LARP7, LAT, LCE5A, LCOR, LDHA, LHPP, LHX3, LILRB3, LIMA1, LIMK2, LMAN1, LMAN2, LMBRD2, LMO7, LNPEP, LPIN3, LRP3, LSM7, LSP1, LTBP1, LZIC, MAD2L2, MAEA, MAGI1, MAN2B1, MAP1LC3A, MAP1LC3B, MAPK7, MAPK8IP3, MAPKAPK2, MAPKAPK5, MAPRE3, MARK4, MBD3, MDH2, MED24, MEDAG, METTL3, MIF, MIP, MOCOS, MPHOSPH10, MR1, MRPL48, MRPS16, MRPS34, MSL2, MT1A, MT1B, MT1F, MT1G, MT1H, MT1X, MT2A, MTERF3, MTFR1L, MTHFS, MTPN, MUC1, MUC4, MYCBP2, MYH7, MYL4, NAA10, NAP1L1, NAPA, NARS1, NASP, NAV1, NCALD, NCF1, NDOR1, NDRG1, NDRG3, NDUFA11, NDUFA3, NDUFAB1, NDUFB2, NDUFB4, NDUFS3, NDUFS6, NDUFS8, NDUFV2, NDUFV3, NECAP2, NFIX, NGDN, NOP10, NOP53, NOSIP, NOXO1, NPM1, NPR2, NPRL2, NRBP1, NRL, NT5C2, NTN3, NUDT21, NUS1, OCEL1, OGT, OLFM1, OPLAH, OPN3, OR10H2, OR1B1, OR5H1, ORAI3, ORC6, OSBPL7, OTULIN, OXLD1, PAF1, PAIP2, PAK2, PAPOLA, PAQR7, PARK7, PBRM1, PC, PCDHGC3, PCGF5, PCMTD1, PCSK1N, PDCD5, PDCD6IP, PEF1, PEX11G, PFDN1, PGAM1, PGK2, PGS1, PHB2, PHF23, PIEZO1, PIGX, PIK3IP1, PIM3, PLD3, PLIN2, PLOD3, PLS3, PMM1, PNMA3, POLR2E, PPA1, PPAN, PPIA, PPM1M, PPP1CB, PPP1R11, PPP1R7, PPP1R9A, PPP2CA, PPP2R1A, PPP2R3B, PPT1, PRCC, PRDX2, PRELID1, PREP, PRG3, PRG4, PRICKLE4, PRNP, PRPS2, PRR5, PSAP, PSEN1, PSMB3, PSMD2, PSMF1, PTGR2, PTPN11, PTPN6, PTPRS, PURA, QTRT1, RAB11B, RAB4A, RAB5A, RAB5C, RABAC1, RABEP1, RAC1, RAD23A, RAP1B, RASSF7, RAVER1, RB1, RBM10, RBM39, RBM6, RCAN1, REPIN1, RER1, RGMA, RGMB, RHOA, RHOG, RHOQ, RMC1, RND1, RNF138, RNF222, RNMT, RNPS1, RPL12, RPL13, RPL15, RPL21, RPL23, RPL3, RPL30, RPL35, RPL37A, RPL4, RPL7, RPL9, RPN2, RPS10, RPS13, RPS15A, RPS16, RPS18, RPS19, RPS25, RPS26, RPS4Y1, RPS5, RPS9, RRAD, RRAS, RSU1, RTCB, RTL8C, RTN3, RYBP, S100A10, SAA4, SAFB, SAMD4A, SAR1B, SASH3, SBF1, SBF2, SCARF2, SCLY, SCN2B, SCO2, SCYL1, SDAD1, SDHAF4, SDHB, SDHD, SEC61A1, SELENOP, SEMA4G, SEMA6B, SEPTIN5, SERPINB1, SETD1A, SF3B6, SFT2D1, SFTPB, SFTPD, SGK1, SH2B2, SH2D5, SH3RF1, SHISA5, SHOC2, SHOX, SKIC2, SLAMF1, SLC11A1, SLC11A2, SLC16A11, SLC16A8, SLC1A3, SLC25A28, SLC25A29, SLC25A3, SLC25A6, SLC44A1, SLC4A3, SMARCB1, SMPD1, SMTN, SMU1, SMURF2, SNCG, SNRPD2, SNRPG, SNU13, SOCS1, SOD1, SOX3, SOX8, SPARCL1, SPIN1, SPMAP2, SPOP, SPOPL, SPSB1, SRA1, SREK1IP1, SRF, SRI, SRP72, SRPRA, SRRM1, SRRT, SRSF11, STARD3NL, STAU1, STK11, STK4, STRIP1, STRN4, STT3B, STXBP2, SUCLG1, SUZ12, SYNGR1, TAAR5, TADA3, TAF3, TALDO1, TARBP2, TBC1D17, TBC1D2, TBCB, TBPL1, TBXAS1, TECPR2, TECR, TERF2, TERF2IP, TEX10, TF, TFPI2, TGFB1, TH, THOC5, TIMM8B, TINAGL1, TIPE2, TKT, TLK1, TMBIM6, TMC4, TMED1, TMEM115, TMEM120A, TMEM145, TMEM160, TMEM229A, TMEM65, TMLHE, TMSB4X, TNNC1, TNS2, TOB2, TPM2, TRAF7, TRAPPC6A, TRIM33, TRIR, TSKS, TSNARE1, TSNAX, TSPAN10, TSPAN7, TSR1, TUBB2B, TUBG2, TXLNG, TXN, TXNRD2, U2AF2, UBA2, UBA52, UBC, UBE2D2, UBE2V1, UBE4B, UBL5, UBQLN1, UBR3, UBXN11, UCP2, UFC1, UFD1, UGP2, UNC93B1, UQCC1, UQCC2, UQCRC1, UROD, USP37, USP4, UTF1, VAMP8, VAV3, VCP, VDAC1, VSTM2B, WDFY2, WDR46, WIPI2, WRNIP1, XDH, XPNPEP1, XPR1, XRCC1, XRCC6, YARS1, YBX1, YTHDF2, YY1, ZBTB16, ZBTB33, ZBTB7A, ZCCHC17, ZFHX3, ZFP36L1, ZFYVE1, ZKSCAN1, ZNF217, ZNF281, ZNF296, ZNF32, ZNF580, ZNF644, ZP4, ZYX

Column: 1471-2164-13-520-S3.xls-Genes_Downregulated-Gene
Genes (1148): A2ML1, AAR2, ABAT, ABCC8, ABCG4, ABHD6, ABI1, ABI3BP, ABLIM1, ACAN, ACAP2, ACP5, ACTL6B, ACTL7B, ACTR5, ACVR2A, ADA2, ADAM33, ADAMTS1, ADAMTS7, ADD3, ADGRL2, ADIPOQ, ADNP, AGO1, AGO4, AGPAT1, AGPAT3, AHCYL1, AIFM1, AIFM3, AIRE, AK1, AKIRIN2, AKT1S1, AKT3, ALDH4A1, ALDH6A1, ALDOC, ALOX15B, AMBN, AMPH, AMT, ANAPC13, ANGPTL2, ANKRD27, ANKS3, ANKZF1, AP3D1, APBB1IP, APBB3, APLP1, APOA5, APOBR, APOO, AQP4, AQP5, AQP8, ARGLU1, ARHGEF40, ARK2N, ARL4C, ARL6IP1, ARL8B, ARPP21, ARSF, ASAP1, ASB16, ASB4, ASB8, ASGR2, ASIC2, ASIC3, ASPM, ASXL1, ATF5, ATP1A2, ATP1A3, ATP2A3, ATP2B4, ATP2C1, ATP5MJ, ATP5PB, ATP8B2, ATXN1, ATXN10, AUTS2, B3GNT8, B4GALT2, B4GALT3, BAAT, BACH2, BAMBI, BASP1, BAZ2A, BCAS3, BCKDK, BCL7A, BCL9L, BEND3, BGLAP, BGN, BICRAL, BIRC5, BIRC6, BLID, BMAL1, BMP5, BMPR1A, BOC, BOD1L2, BPIFA3, BRF1, BRSK1, BRWD3, BTG2, BTRC, BZW1, C17orf58, C1QTNF2, C1QTNF4, C20orf141, C6, C8orf34, C9, CA5B, CACNA1S, CACNB2, CACNB4, CADM1, CADM3, CADM4, CADPS2, CALB2, CAMK2A, CAMSAP2, CAND1, CAP1, CAPRIN2, CARD14, CARD19, CARHSP1, CARMIL2, CASP10, CASP8, CASZ1, CBLN3, CBX3, CBX5, CC2D1A, CCDC126, CCDC15, CCDC27, CCDC71, CCDC82, CCDC91, CCHCR1, CCL21, CCL5, CCNA2, CCND1, CCNL1, CCZ1B, CD177, CD248, CD27, CD34, CD70, CD99, CDH10, CDK10, CDK13, CECR2, CELF4, CEP192, CEP85, CERS5, CETN3, CHAC1, CHCHD3, CHD1L, CHD5, CHML, CHST1, CHST7, CHTOP, CHUK, CIAPIN1, CIB2, CISD3, CITED2, CIZ1, CKAP5, CKB, CLASRP, CLDN4, CLDN6, CLPS, CMKLR1, CNDP2, CNN3, CNOT3, CNTD1, COL11A1, COL18A1, COL1A2, COL3A1, COL4A3, COL4A4, COQ8B, CORO7, COXFA4, CPAP, CPEB2, CPT1B, CRABP1, CREM, CRHR1, CRKL, CRYZ, CSDC2, CSNK1G1, CSNK2A1, CSRNP3, CSRP1, CTBP1, CTCF, CTSE, CXCL9, CXCR3, CYBRD1, CYFIP2, CYP2A13, CYP2F1, D2HGDH, DACT3, DAZAP1, DAZAP2, DBN1, DBT, DCAF12, DCHS1, DCLK1, DCTD, DCUN1D5, DDC, DDN, DDTL, DDX11, DDX3X, DEDD2, DESI2, DHDDS, DHRS7B, DHX37, DHX9, DIAPH3, DIO2, DIP2B, DIXDC1, DKKL1, DLAT, DLX1, DMD, DNAAF11, DNAJA2, DNAJB2, DNAJB5, DNAJC1, DNAJC18, DNAJC7, DNAL4, DNER, DNHD1, DNM1, DNMT1, DOC2A, DOCK6, DPH2, DRC1, DRD4, DSCAM, DST, DTX1, DTX3, DUSP9, DYM, DYRK1A, E2F3, EBF1, EEF1AKMT3, EEF1D, EFEMP2, EFHC1, EGFL7, EGFL8, EGR4, EIF2AK3, EIF2B2, EIF3A, EIF3C, EIF3J, EIF4A1, EIF4B, ELMOD3, ELN, EMC8, EML4, EMP1, ENHO, ENPP1, ENY2, EOGT, EP300, EPHX4, EVPL, EXOC4, EZH2, F8, F8A1, FAM110A, FAM114A1, FAM131A, FAM234A, FAM53B, FANCB, FANK1, FARP2, FBN1, FBRS, FBXL18, FBXO17, FBXO38, FBXW10, FBXW11, FBXW7, FCAMR, FEV, FGF19, FGF2, FGFR1, FGFR2, FHIP2A, FLRT3, FLT4, FOS, FOXJ1, FOXJ3, FOXO1, FOXRED2, FSCN2, FSTL1, FTO, FTSJ1, FTSJ3, FUNDC1, FXYD6, FZD3, FZD9, G3BP2, G6PC3, GABRA3, GABRE, GAK, GALNT10, GALNT16, GARIN6, GARNL3, GATC, GBP4, GCC1, GDI2, GFER, GFI1, GGCT, GGNBP2, GHR, GHRHR, GHSR, GIGYF1, GIPR, GJA1, GJA4, GJB1, GKN2, GLDC, GLG1, GMEB1, GMPPB, GNAS, GNG2, GNG8, GOLGA2, GP1BA, GPA33, GPATCH8, GPM6B, GPR173, GPR34, GPR37L1, GPSM2, GSDMA, GTF2A1L, GTF2A2, GTF2F1, GTF2H2, GTF2I, GTF3C3, GUK1, GZMB, H2AC15, H2AC17, H2AC8, H2AZ2, H3-3A, H3-4, HACD2, HAMP, HAND2, HCCS, HDAC7, HDLBP, HEXIM1, HEY1, HID1, HIPK1, HIPK2, HLA-E, HLA-F, HLF, HMGB1, HMGB2, HMGCR, HMGCS1, HNRNPA0, HNRNPA2B1, HNRNPA3, HNRNPAB, HNRNPK, HNRNPM, HP1BP3, HPCAL4, HRH3, HS3ST3A1, HS3ST4, HS3ST5, HSPA5, HSPBAP1, HTR1B, HTR6, IER5, IGDCC4, IGF2, IGF2BP2, IGFBP2, IGFBP5, IGFLR1, IL16, IL17RE, IL23R, IL2RG, ILF2, ILK, ING2, ING4, IRF2, IRF2BPL, IRX6, ISOC2, ITFG2, ITGA11, ITGA5, ITGA9, ITGB2, ITGB8, JADE1, JARID2, JCAD, JPH2, JUP, KAT2A, KATNAL1, KATNB1, KCNA10, KCNB2, KCNG4, KCNH7, KCNH8, KCNJ13, KCNJ14, KCNK3, KCNK4, KCNMA1, KCTD16, KDM3B, KDM4C, KDM7A, KDM8, KIAA1143, KIF17, KIF1A, KIFBP, KIT, KLC1, KLF12, KLHDC7B, KLHDC9, KLHL22, KMT2A, KMT5B, KNDC1, KNG1, KPNA2, KPNA6, KRABD3, KRCC1, KRI1, KRIT1, KRT10, KRT2, KRT31, KRT38, KRT75, KRT86, KRTAP10-1, KRTAP12-3, KRTAP5-9, KTN1, LAMB2, LAMC1, LANCL1, LANCL2, LBX2, LCE1B, LCE1E, LDB1, LEF1, LENG8, LFNG, LHX1, LINGO1, LMOD1, LPAR6, LPGAT1, LRP12, LRP2BP, LRP5, LRRC18, LRRC26, LRRC34, LRRC4, LRRC41, LRRC7, LRRC8C, LSM14A, LTB4R2, LUC7L3, LXN, LYPD3, LYSMD4, LYZL1, MACF1, MACROH2A1, MAGEE1, MAMLD1, MAN1C1, MAP4, MAP7D3, MAPK1, MAPRE1, MARCHF3, MASP2, MAT2A, MAZ, MBD1, MBD6, MBNL1, MBTD1, MCPH1, MCUR1, MDFI, MDK, MDM2, MEA1, MEF2C, MEIS1, MELK, METAP1, METAP2, METTL25B, MFN2, MGST2, MICAL2, MICOS13, MICU1, MIER2, MLF1, MLH3, MMAA, MMP1, MMP15, MMRN1, MND1, MOGS, MPPED2, MPZL1, MRPL27, MSC, MSL1, MSRB3, MT-CYB, MTARC2, MTMR11, MUC2, MUSK, MVP, MYBL1, MYEF2, MYH3, MYO1C, MYO9A, MYOC, MZF1, N4BP1, NAA15, NAA38, NABP2, NACA, NAMPT, NAP1L4, NBEA, NBEAL1, NCAN, NCK1, NCKAP5L, NCOA1, NDC1, NDUFAF4, NDUFAF7, NDUFB5, NDUFB7, NECAP1, NEDD8, NFIA, NFIB, NIPA2, NKAIN1, NKAP, NKD2, NLGN2, NOA1, NONO, NOS1, NOX5, NPFFR1, NPHS1, NPTN, NPY, NR2C2, NR2F1, NREP, NRG4, NTRK3, NUDCD2, NUDT14, NUDT3, NUDT4, OAS2, OGN, OMD, OPA1, OR10A4, OR10P1, OR1A1, OR1E1, OR52M1, OR52N1, OR5L2, OR7C1, OR7G2, OR9I1, OSBPL10, OSBPL6, OSCAR, OSER1, OTOP3, OTUD7A, P2RX1, P2RY13, P4HB, PAFAH1B1, PAQR8, PARVG, PAX8, PBX3, PCDH1, PCDHA6, PCDHB1, PDCD2, PDE6A, PDPK1, PDXK, PDZD7, PDZRN4, PECR, PEX16, PEX7, PFDN2, PFN2, PGLYRP1, PGM2L1, PHF19, PHF6, PHYHD1, PIGL, PIKFYVE, PITPNM2, PITRM1, PKD2L2, PKIA, PKN2, PLA2G4D, PLA2G4F, PLA2G5, PLAGL1, PLCG1, PLD2, PLD4, PLEKHH3, PLK2, PLN, PLPP1, PLPPR2, PLXDC2, PMEL, PMS2, PNCK, PNPLA3, POC1B, PODNL1, POGZ, POLA1, POLR1H, POLR2F, POLR2K, POLR3GL, POMP, POU2F2, PPIG, PPM1A, PPP1CA, PPP2R5D, PPP3CB, PPP4R1, PPP5C, PQBP1, PRKACA, PRKACG, PRKAR2B, PRKRIP1, PRPS1L1, PRR11, PRRC2C, PRRX1, PRSS38, PRUNE1, PSD, PSMA2, PSMD10, PSME2, PSPC1, PTDSS2, PTGIS, PTH1R, PTP4A2, PTPN2, PTPN9, PTTG2, QSOX1, QTRT2, RAB10, RAB11FIP5, RAB1A, RAB25, RABEP2, RABGAP1L, RABGEF1, RABL2A, RACGAP1, RAD51C, RAD54L, RAD9B, RAMP3, RAN, RANBP10, RARRES2, RASA1, RASGRP2, RASSF8, RBBP7, RBFOX2, RBL2, RBM24, RBM26, RBM33, RBMS1, RBMX, RBP4, RCBTB2, RDH11, REEP2, RELN, RETREG2, REV3L, RFX3, RGN, RGS17, RGS2, RHBDD3, RHOB, RHOD, RHOH, RHOJ, RIOX1, RIPK1, RNF114, RNF121, RNF128, RNF14, RNF151, RNF19A, RNF44, ROM1, RPF1, RPL10L, RPL36AL, RPL3L, RPL6, RPS17, RPS27A, RPS6KA1, RPS6KL1, RRH, RRS1, RSPH14, RTL6, RTN4RL1, RUFY2, RUFY3, RUSC1, RUSC2, RUVBL2, RYR1, S100A9, SAA2, SAFB2, SAMD12, SAMD5, SAMD7, SCAMP1, SCHIP1, SCLT1, SCN3A, SCOC, SEC24C, SELENOS, SEPTIN12, SEPTIN9, SERINC1, SERPINB6, SERPINE2, SERPINH1, SET, SFMBT1, SFPQ, SGCA, SGCE, SH3KBP1, SH3PXD2A, SHD, SHISAL2B, SHROOM3, SIGLEC1, SIGLEC10, SIGLEC15, SIGLEC5, SIN3B, SIRT2, SLC13A2, SLC20A1, SLC22A6, SLC22A7, SLC23A2, SLC25A22, SLC25A33, SLC26A8, SLC2A10, SLC36A2, SLC38A3, SLC39A1, SLC39A10, SLC39A5, SLC4A11, SLC71A1, SLC7A13, SLC8A1, SLC9A5, SLF2, SLITRK2, SLMAP, SMAD2, SMAD4, SMARCC2, SMC3, SMG5, SNAPIN, SND1, SNRNP35, SNRPA, SNRPN, SNX17, SNX18, SNX5, SOFU1, SON, SOX2, SOX4, SP100, SPAG7, SPATC1L, SPC25, SPEF1, SPIDR, SPMIP9, SPRN, SPTBN1, SPTY2D1, SREBF1, SREK1, SRP19, SRRM2, SRRM4, SRSF2, SRSF4, SRSF7, SRSF9, ST3GAL2, ST8SIA3, STAMBP, STARD3, STARD9, STAU2, STH, STMN2, STOM, STON2, STRBP, STX3, STX5, SULT1C4, SUMO1, SUMO2, SV2A, SV2B, SYMPK, SYNE3, SYNRG, TACC2, TACC3, TAF4, TAF9, TAOK3, TARBP1, TAS2R43, TAS2R5, TAS2R60, TAX1BP3, TBC1D10A, TBCD, TBL1XR1, TCF7L2, TDRD7, TEAD3, TEKT5, TELO2, TERT, TEX101, TFE3, TGFB1I1, THADA, THAP12, THAP8, THBS4, TIE1, TIMM10, TIMM9, TK1, TLE1, TLK2, TLR3, TMCO1, TMCO6, TMEM102, TMEM131, TMEM150B, TMEM164, TMEM184B, TMEM207, TMEM222, TMEM39B, TMEM88, TMEM9B, TMPRSS5, TMPRSS6, TMPRSS9, TMSB10, TMX1, TNF, TNFSF10, TNNI3, TNPO2, TNRC6B, TNS1, TOM1, TOM1L2, TOMM7, TOP1, TOX2, TP53, TPK1, TPM3, TPPP2, TPT1, TRERF1, TREX1, TRIB2, TRIM4, TRIM46, TRIM69, TRIP12, TRPC3, TRPC4, TRPC6, TRPM3, TRPV4, TRPV6, TSBP1, TSPAN9, TSPO, TTBK1, TTC27, TTC5, TTC7B, TTYH3, TXNDC16, TYRO3, U2SURP, UBA3, UBA7, UBE2G2, UBE2I, UBE2K, UBFD1, UBL4B, UBQLN3, UBXN4, UCN3, UFSP2, UGT2A1, UGT2B10, UIMC1, UNC119, USP19, USP28, USP3, USP34, UXS1, VAPA, VAT1, VAX2, VCX3A, VEZF1, VNN2, VPS13C, VPS52, VWA7, WAC, WAPL, WDR26, WDR43, WDR74, WDR81, WNK1, WNT10A, WNT3, WTAP, WWOX, XBP1, XPO1, XPO5, XXYLT1, YTHDC1, YWHAE, YWHAQ, ZBTB18, ZBTB20, ZBTB45, ZBTB7B, ZC3H12D, ZC3H7B, ZDHHC7, ZEB1, ZFAND5, ZFC3H1, ZFP91, ZFYVE9, ZMYM2, ZMYND10, ZNF143, ZNF148, ZNF177, ZNF207, ZNF219, ZNF292, ZNF304, ZNF410, ZNF423, ZNF428, ZNF430, ZNF432, ZNF488, ZNF503, ZNF506, ZNF532, ZNF566, ZNF570, ZNF583, ZNF587, ZNF608, ZNF638, ZNF652, ZNF66, ZNF7, ZNF76, ZNHIT2, ZPBP, ZRSR2, ZSWIM8

Column: 1471-2164-13-520-S3.xls-Genes_Downregulated-Gene_symbol
Genes (1147): A2ML1, AAR2, ABAT, ABCC8, ABCG4, ABHD6, ABI1, ABI3BP, ACAN, ACAP2, ACP5, ACTL6B, ACTL7B, ACTR5, ACVR2A, ADA2, ADAM33, ADAMTS1, ADAMTS7, ADD3, ADGRL2, ADIPOQ, ADNP, AGO1, AGO4, AGPAT1, AGPAT3, AHCYL1, AIFM1, AIFM3, AIRE, AK1, AKIRIN2, AKT1S1, AKT3, ALDH4A1, ALDH6A1, ALDOC, ALOX15B, AMBN, AMPH, AMT, ANAPC13, ANGPTL2, ANKRD27, ANKS3, ANKZF1, AP3D1, APBB1IP, APBB3, APLP1, APOA5, APOBR, APOO, AQP4, AQP5, AQP8, ARGLU1, ARHGEF40, ARK2N, ARL6IP1, ARL8B, ARPP21, ARSF, ASAP1, ASB16, ASB4, ASB8, ASGR2, ASIC2, ASIC3, ASPM, ASXL1, ATF5, ATP1A2, ATP1A3, ATP2B4, ATP2C1, ATP5MJ, ATP5PB, ATP8B2, ATXN1, ATXN10, AUTS2, B3GNT8, B4GALT2, B4GALT3, BAAT, BACH2, BAMBI, BASP1, BAZ2A, BCAS3, BCKDK, BCL2L13, BCL7A, BCL9L, BEND3, BEX3, BGLAP, BGN, BICRAL, BIRC5, BIRC6, BLID, BMAL1, BMP5, BMPR1A, BOC, BOD1L2, BPIFA3, BRF1, BRSK1, BRWD3, BTG2, BTRC, BZW1, C17orf58, C1QTNF2, C1QTNF4, C20orf141, C6, C8orf34, C9, CA5B, CACNA1S, CACNB2, CACNB4, CADM1, CADM3, CADM4, CADPS2, CALB2, CAMK2A, CAMK2G, CAMSAP2, CAND1, CAP1, CAPRIN2, CARD14, CARD19, CARHSP1, CARMIL2, CASP10, CASP8, CASZ1, CBLN3, CBX3, CBX5, CC2D1A, CCDC126, CCDC15, CCDC27, CCDC71, CCDC82, CCDC91, CCHCR1, CCL21, CCL5, CCNA2, CCND1, CCZ1B, CD177, CD248, CD27, CD34, CD70, CD99, CDH10, CDK10, CDK13, CECR2, CELF4, CEP192, CEP85, CERS5, CETN3, CHAC1, CHCHD3, CHD1L, CHD5, CHML, CHST1, CHST7, CHTOP, CHUK, CIAPIN1, CIB2, CISD3, CITED2, CIZ1, CKAP5, CKB, CLASRP, CLDN4, CLDN6, CLPS, CMKLR1, CNDP2, CNN3, CNOT3, CNTD1, COL11A1, COL18A1, COL3A1, COL4A3, COL4A4, COQ8B, CORO7, COXFA4, CPAP, CPEB2, CPT1B, CPXM2, CRABP1, CREM, CRHR1, CRKL, CSDC2, CSNK1G1, CSNK2A1, CSRNP3, CSRP1, CTBP1, CTCF, CXCL9, CXCR3, CYBRD1, CYFIP2, CYP2A13, CYP2F1, D2HGDH, DACT3, DAZAP1, DAZAP2, DBN1, DBT, DCAF12, DCHS1, DCLK1, DCTD, DCUN1D5, DDC, DDN, DDTL, DDX11, DDX17, DDX3X, DEDD2, DESI2, DHDDS, DHRS7B, DHX37, DHX9, DIAPH3, DIO2, DIP2B, DIXDC1, DKKL1, DLAT, DLX1, DMD, DNAAF11, DNAJA2, DNAJB2, DNAJB5, DNAJC1, DNAJC18, DNAJC7, DNAL4, DNER, DNHD1, DNM1, DNMT1, DOC2A, DOCK6, DPH2, DRC1, DRD4, DSCAM, DST, DTX1, DTX3, DUSP9, DYM, DYNLL2, DYRK1A, E2F3, EBF1, EEF1AKMT3, EEF1D, EFEMP2, EFHC1, EGFL7, EGFL8, EGR4, EIF2AK3, EIF2B2, EIF3A, EIF3C, EIF3J, EIF4A1, EIF4B, ELMOD3, ELN, EMC8, EML4, EMP1, ENHO, ENPP1, ENY2, EOGT, EP300, EPHX4, EVPL, EXOC4, EZH2, F8, F8A1, FAM110A, FAM114A1, FAM131A, FAM234A, FAM53B, FANCB, FANK1, FARP2, FBN1, FBRS, FBXL18, FBXO17, FBXO38, FBXW10, FBXW11, FBXW7, FCAMR, FEV, FGF19, FGF2, FGFR1, FGFR2, FHIP2A, FLRT3, FLT4, FOS, FOXJ1, FOXJ3, FOXO1, FOXRED2, FSCN2, FSTL1, FTO, FTSJ1, FTSJ3, FUNDC1, FXYD6, FZD3, FZD9, G3BP2, G6PC3, GABBR1, GABRA3, GABRE, GAK, GALNT10, GALNT16, GALNT7, GARIN6, GARNL3, GATC, GBP4, GCC1, GDI2, GFER, GFI1, GGCT, GGNBP2, GHR, GHRHR, GHSR, GIGYF1, GIPR, GJA1, GJA4, GJB1, GKN2, GLDC, GLG1, GLUD1, GMEB1, GMPPB, GNG2, GNG8, GOLGA2, GP1BA, GPA33, GPATCH8, GPM6B, GPR173, GPR34, GPR37L1, GPSM2, GSDMA, GTF2A1L, GTF2A2, GTF2F1, GTF2I, GTF3C3, GUK1, GZMB, H2AC15, H2AC17, H2AC8, H2AZ2, H3-3A, H3-4, HACD2, HAMP, HAND2, HCCS, HDAC7, HDLBP, HEXIM1, HEY1, HID1, HIPK1, HIPK2, HLA-E, HLA-F, HLF, HMGB1, HMGB2, HMGCR, HMGCS1, HMGN3, HNRNPA0, HNRNPA2B1, HNRNPA3, HNRNPAB, HNRNPK, HNRNPM, HP1BP3, HPCAL4, HRH3, HS3ST3A1, HS3ST4, HS3ST5, HSPA5, HSPBAP1, HTR1B, HTR6, IDI1, IER5, IGDCC4, IGF2, IGF2BP2, IGFBP2, IGFBP5, IGFLR1, IL16, IL17RE, IL23R, IL2RG, ILF2, ILK, ING4, IRF2, IRF2BPL, IRX6, ISOC2, ITFG2, ITGA11, ITGA5, ITGA9, ITGB2, ITGB8, JADE1, JARID2, JCAD, JPH2, JUP, KAT2A, KATNAL1, KATNB1, KCNA10, KCNB2, KCNG4, KCNH7, KCNH8, KCNJ13, KCNJ14, KCNK3, KCNK4, KCNMA1, KCTD16, KDM3B, KDM4C, KDM7A, KDM8, KIAA1143, KIF17, KIF1A, KIF2A, KIFBP, KIT, KLC1, KLF12, KLHDC7B, KLHDC9, KLHL22, KMT2A, KMT5B, KNDC1, KNG1, KPNA2, KPNA6, KRABD3, KRCC1, KRI1, KRIT1, KRT10, KRT2, KRT31, KRT38, KRT75, KRT86, KRTAP10-1, KRTAP12-3, KRTAP5-9, KTN1, LAMB2, LANCL1, LANCL2, LBX2, LCE1B, LCE1E, LDB1, LEF1, LENG8, LFNG, LHX1, LINGO1, LMOD1, LPAR6, LPGAT1, LRP12, LRP2BP, LRP5, LRRC18, LRRC26, LRRC34, LRRC7, LRRC8C, LSM14A, LTB4R2, LUC7L3, LXN, LYPD3, LYSMD4, LYZL1, MACF1, MACROH2A1, MAGEE1, MAMLD1, MAN1C1, MAP3K4, MAP4, MAP7D3, MAPK1, MARCHF3, MASP2, MAT2A, MAZ, MBD1, MBD6, MBNL1, MBTD1, MCPH1, MCUR1, MDFI, MDK, MDM2, MEA1, MEF2C, MEIS1, MELK, METAP1, METAP2, METTL25B, MFN2, MGST2, MICAL2, MICOS13, MICU1, MIER2, MLF1, MLH3, MMAA, MMP1, MMP15, MMRN1, MND1, MOGS, MPZL1, MRPL27, MSC, MSI2, MSL1, MSRB3, MT-CYB, MTARC2, MTMR11, MUC2, MUSK, MVP, MYBL1, MYEF2, MYH3, MYO1C, MYO9A, MYOC, MZF1, N4BP1, NAA15, NAA38, NABP2, NACA, NAMPT, NAP1L4, NBEA, NBEAL1, NCAN, NCK1, NCKAP5L, NCOA1, NDC1, NDUFAF4, NDUFAF7, NDUFB5, NDUFB7, NECAP1, NEDD8, NFIB, NIPA2, NKAIN1, NKAP, NKD2, NLGN2, NOA1, NONO, NOS1, NOX5, NPFFR1, NPHS1, NPTN, NPY, NR2C2, NR2F1, NR3C2, NREP, NRG4, NTRK3, NUDCD2, NUDT14, NUDT3, NUDT4, OAS2, OGN, OMD, OPA1, OR10A4, OR10P1, OR1A1, OR1E1, OR52M1, OR52N1, OR5L2, OR7C1, OR7G2, OR9I1, OSBPL10, OSBPL6, OSCAR, OSER1, OTOP3, OTUD7A, P2RX1, P2RY13, P4HB, PABPN1, PAFAH1B1, PAQR8, PARVG, PAX8, PBX3, PCDH1, PCDHA6, PCDHB1, PDCD2, PDE6A, PDPK1, PDXK, PDZD7, PDZRN4, PECR, PEX16, PEX7, PFDN2, PFN2, PGLYRP1, PGM2L1, PHF19, PHF6, PHYHD1, PIGL, PIKFYVE, PITPNM2, PITRM1, PKD2L2, PKIA, PKN2, PLA2G4D, PLA2G4F, PLA2G5, PLAGL1, PLCG1, PLD2, PLD4, PLEKHH3, PLK2, PLN, PLPP1, PLPPR2, PLXDC2, PMEL, PMS2, PNCK, PNPLA3, POC1B, PODNL1, POGZ, POLA1, POLR1H, POLR2F, POLR2K, POLR3GL, POMP, POU2F2, PPM1A, PPP1CA, PPP2R5D, PPP3CB, PPP4R1, PPP5C, PQBP1, PRICKLE1, PRKACA, PRKACG, PRKAR2B, PRKRIP1, PRPS1L1, PRR11, PRRC2C, PRRX1, PRSS38, PRUNE1, PSD, PSMA2, PSMD10, PSME2, PSPC1, PTGIS, PTH1R, PTP4A2, PTPN2, PTPN9, PTTG2, QSOX1, QTRT2, RAB10, RAB11FIP5, RAB1A, RAB25, RABEP2, RABGAP1L, RABGEF1, RABL2A, RACGAP1, RAD51C, RAD54L, RAD9B, RAMP3, RAN, RANBP10, RARRES2, RASA1, RASGRP2, RASSF8, RBBP7, RBFOX2, RBL2, RBM24, RBM26, RBM33, RBMS1, RBMX, RBP4, RCBTB2, RDH11, REEP2, RELN, RETREG2, REV3L, RFX3, RGN, RGS17, RGS2, RHBDD3, RHOB, RHOD, RHOH, RHOJ, RIOX1, RIPK1, RNF114, RNF121, RNF128, RNF14, RNF151, RNF19A, RNF44, ROM1, RPF1, RPL10L, RPL14, RPL36AL, RPL3L, RPL6, RPS17, RPS27A, RPS6KA1, RPS6KL1, RRH, RRS1, RSPH14, RTL6, RTN4RL1, RUFY2, RUFY3, RUSC1, RUSC2, RUVBL2, RYR1, S100A9, SAA2, SAFB2, SAMD12, SAMD5, SAMD7, SCAMP1, SCHIP1, SCLT1, SCN3A, SCOC, SEC24C, SELENOS, SEPTIN12, SEPTIN9, SERPINB6, SERPINE2, SERPINH1, SET, SFMBT1, SFPQ, SGCA, SGCE, SH3KBP1, SH3PXD2A, SHD, SHISAL2B, SHROOM3, SIGLEC1, SIGLEC10, SIGLEC15, SIGLEC5, SIN3B, SIRT2, SLC13A2, SLC22A6, SLC22A7, SLC25A22, SLC25A33, SLC26A8, SLC2A10, SLC36A2, SLC38A3, SLC39A1, SLC39A10, SLC39A5, SLC4A11, SLC4A4, SLC71A1, SLC7A13, SLC8A1, SLC9A5, SLF2, SLITRK2, SLMAP, SMAD2, SMAD4, SMARCC2, SMC3, SMG5, SMOX, SNAPIN, SND1, SNRNP35, SNRPA, SNRPN, SNX17, SNX18, SNX5, SOFU1, SON, SOX2, SOX4, SP100, SPAG7, SPATC1L, SPC25, SPEF1, SPIDR, SPMIP9, SPRN, SPTBN1, SPTY2D1, SREBF1, SREK1, SRP19, SRRM2, SRRM4, SRSF2, SRSF4, SRSF7, ST3GAL2, ST8SIA3, STAC3, STAMBP, STARD3, STARD9, STAU2, STH, STMN2, STOM, STON2, STRBP, STX3, STX5, SULT1C4, SUMO1, SUMO2, SV2A, SV2B, SYMPK, SYNE3, SYNRG, TACC2, TACC3, TAF4, TAF9, TAOK3, TARBP1, TAS2R43, TAS2R5, TAS2R60, TAX1BP3, TBC1D10A, TBCD, TBL1XR1, TCF7L2, TDRD7, TEAD3, TEKT5, TELO2, TERT, TESK1, TEX101, TFE3, TGFB1I1, TGFB3, THADA, THAP12, THAP8, THBS4, TIE1, TIMM10, TIMM9, TK1, TLE1, TLK2, TMCO1, TMCO6, TMEM102, TMEM131, TMEM150B, TMEM164, TMEM184B, TMEM207, TMEM222, TMEM39B, TMEM88, TMEM9B, TMPRSS5, TMPRSS6, TMPRSS9, TMSB10, TMX1, TNFSF10, TNNI3, TNNT2, TNPO2, TNRC6B, TNS1, TOM1, TOM1L2, TOMM7, TOX2, TPK1, TPM3, TPPP2, TPT1, TRERF1, TREX1, TRIB2, TRIM4, TRIM46, TRIM69, TRIP12, TRPC3, TRPC4, TRPM3, TRPV6, TSBP1, TSPAN9, TSPO, TTBK1, TTC27, TTC5, TTC7B, TTYH3, TUBA1A, TUBA1B, TXNDC16, TYRO3, U2SURP, UBA3, UBA7, UBE2G2, UBE2I, UBE2K, UBFD1, UBL4B, UBQLN3, UBXN4, UCN3, UFSP2, UGT2A1, UGT2B10, UIMC1, UNC119, USP19, USP28, USP34, UXS1, VAMP1, VAPA, VAT1, VAX2, VCX3A, VDAC2, VEZF1, VNN2, VPS13C, VPS52, VWA7, WAC, WAPL, WDR26, WDR43, WDR74, WDR81, WNK1, WNT10A, WNT3, WTAP, WWOX, XBP1, XPO1, XPO5, XXYLT1, YTHDC1, YWHAE, YWHAQ, ZBTB18, ZBTB20, ZBTB45, ZBTB7B, ZC3H12D, ZC3H7B, ZDHHC7, ZEB1, ZFAND5, ZFC3H1, ZFP91, ZFYVE9, ZMYM2, ZMYND10, ZNF143, ZNF148, ZNF177, ZNF207, ZNF219, ZNF292, ZNF304, ZNF410, ZNF423, ZNF428, ZNF430, ZNF432, ZNF488, ZNF503, ZNF506, ZNF532, ZNF566, ZNF570, ZNF583, ZNF587, ZNF608, ZNF638, ZNF652, ZNF66, ZNF7, ZNF76, ZNHIT2, ZPBP, ZRSR2, ZSWIM8
